Paper: PMC4625707
Gene lists read by software from the paper's tables and supplementary files (Rummagene). Names were converted to human gene symbols, whatever the organism studied; row order is not kept.

Column: gnl-09-767.nxml--SNP
Caption: the 35 variants, 10 variants in eight PID genes were predicted to be deleterious (**Table 4**)  Deleterious Rare Variants in Genes of Primary Immune Deficiency and Monogenic Inflammatory Bowel DiseaseGeneBLMCYBBDOCK8FOXN1IL10RANCF2RAG1XIAP
Genes (12): ATG16L2, HLA-DRB5, IFIH1, IL10RA, IL17REL, IL31RA, MANBA, MLH3, MST1, NOS2, SLC11A1, TBC1D1

Column: gnl-09-767.nxml--Unnamed_0
Genes (8): BLM, CYBB, DOCK8, FOXN1, IL10RA, NCF2, RAG1, XIAP
